Source: Rummagene, which extracts columns of genes from supplementary tables. Genes are given as human symbols even where the study used another organism, and not in the table's order.

Genes (6): DNMT3B, EPHB4, HDAC9, DNMT3A, PTEN, SRSF11
Column: IEPI_17_2568369.nxml-Table_2-Target

Paper: PMC12674234
